Paper: PMC4791224
Source: Rummagene, which extracts columns of genes from supplementary tables. Genes are given as human symbols even where the study used another organism, and not in the table's order.

Column: oncotarget-06-43172.nxml--Unnamed_1
Caption: To determine gene-specific effects of RRx-00**1**  Target sites with >10% change of methylation across all concentrationsGene symbolRUNX1PPARGC1AEIF2C3ZNF398MARSCHRNA2ATF7
Genes (6): AGO3, ATF7, CHRNA2, PPARGC1A, RUNX1, ZNF398
